Paper: PMC13815308
Gene lists read by software from the paper's tables and supplementary files (Rummagene). Names were converted to human gene symbols, whatever the organism studied; row order is not kept.

Column: mmc1.pdf-5-Unnamed_0
Genes (25): APP, CDH1, COL1A1, COL4A1, CXCL12, EFNA1, FN1, GAS6, HGF, IL1A, IL1B, JAM2, LAMB1, LAMB2, LAMC2, MDK, OSM, PLAU, PTN, THBS1, THBS2, TNC, TNF, TNFSF10, TNFSF12

Column: mmc1.pdf-6-NRG1
Genes (22): AGRN, BMP5, BMP7, CD40LG, CD99, CDH3, CTSG, DSC3, EFNA5, EFNB1, EFNB2, FGF7, HSPG2, IGF1, IL13, IL4, JAG1, LIF, MIF, SELE, SEMA7A, WNT4
